Paper: PMC7270198
Gene lists read by software from the paper's tables and supplementary files (Rummagene). Names were converted to human gene symbols, whatever the organism studied; row order is not kept.

Column: Data_Sheet_1.docx-1-Supplementary_Table_S2_1173_candidate_genes_that_may_be_related_to_the_prognosis_of_HCC_retrieved_in_Coremine_with_P_0_05_as_the_bound
Caption: of the key word “prognosis” and 10 concepts of the key word “outcome,” respectively, (**Supplementary Table S1**)  Click here for additional data file
Genes (79): A2M, ABCA1, ABCA3, ABCB1, ABCB11, ABCB4, ABCC1, ABCC2, ABCC3, ABCG2, ACAN, ACAT1, ACE, ACHE, ACKR3, ACO1, ACOX1, ACP1, ACP3, ACTA2, ACTB, ADAM10, ADAM17, ADAM9, ADH1B, ADH1C, ADIPOQ, ADK, AFP, AGO2, AGT, AGTR1, AHR, AICDA, AIFM1, AIP, AKAP12, AKR1A1, AKR1B10, AKR1C1, AKR1C2, AKT1, AKT2, AKT3, ALB, ALDH1A1, ALDH2, ALDH3A1, ALDOB, ANGPT2, ANKRD46, ANPEP, ANXA1, ANXA2, ANXA5, ANXA6, ANXA7, APAF1, APC, APCS, APEX1, APOA1, APOA2, APOA4, APOB, APOBEC1, APOC3, APOE, APP, AQP7, AQP9, AR, ARCN1, ARG1, ARHGAP24, ARID1A, ARID2, ARNT, ARTN

Column: Data_Sheet_1.docx-1-Supplementary_Table_S2_1173_candidate_genes_that_may_be_related_to_the_prognosis_of_HCC_retrieved_in_Coremine_with_P_0_05_as_the_bound_1
Caption: of the key word “prognosis” and 10 concepts of the key word “outcome,” respectively, (**Supplementary Table S1**)  Click here for additional data file
Genes (79): ASCC1, ASGR1, ASS1, ATAD2, ATAT1, ATF2, ATF3, ATF4, ATF5, ATF6, ATF6B, ATG5, ATG7, ATIC, ATM, ATOH7, ATP12A, ATP4A, ATP6V0D1, ATP7B, AURKAIP1, AURKB, AVP, AXIN1, AXIN2, BACE1, BAD, BAK1, BAX, BBC3, BBS9, BCL2, BCL2L1, BDNF, BECN1, BGLAP, BHLHE40, BHMT, BID, BIRC2, BIRC3, BIRC5, BIRC7, BLZF1, BMI1, BMP6, BNIP3, BRAF, BRCA1, BSG, C3, C5, CA1, CA3, CA9, CABIN1, CALB1, CALB2, CALCA, CALM1, CALM2, CALM3, CALR, CANX, CAP2, CAPNS1, CASP1, CASP2, CASP3, CASP4, CASP7, CASP8, CASP9, CAT, CAV1, CBLL2, CCK, CCL14, CCL15

Column: Data_Sheet_1.docx-1-Supplementary_Table_S2_1173_candidate_genes_that_may_be_related_to_the_prognosis_of_HCC_retrieved_in_Coremine_with_P_0_05_as_the_bound_2
Caption: of the key word “prognosis” and 10 concepts of the key word “outcome,” respectively, (**Supplementary Table S1**)  Click here for additional data file
Genes (79): CCL20, CCL4, CCL4L1, CCNA2, CCNB1, CCND2, CCNE1, CCNF, CCNG1, CCR6, CD151, CD177, CD1A, CD274, CD276, CD33, CD34, CD36, CD38, CD4, CD40, CD44, CD53, CD68, CD7, CD79A, CD80, CD81, CD83, CD86, CD99L2, CDC123, CDC20, CDC25A, CDC25B, CDC25C, CDC42, CDC6, CDH1, CDH17, CDH2, CDK1, CDK2, CDK4, CDK5R2, CDK6, CDK7, CDKN1A, CDKN1B, CDKN1C, CDKN2A, CDKN2B, CDKN2D, CDKN3, CDSN, CDX2, CEACAM1, CEACAM5, CEBPA, CEBPB, CES1, CETP, CFB, CFLAR, CFTR, CHAT, CHD1L, CHEK1, CHEK2, CHGA, CHRNA4, CHUK, CIB1, CIP2A, CISH, CLDN1, CLDN7, CLMP, CPAP

Column: Data_Sheet_1.docx-1-Supplementary_Table_S2_1173_candidate_genes_that_may_be_related_to_the_prognosis_of_HCC_retrieved_in_Coremine_with_P_0_05_as_the_bound_3
Caption: of the key word “prognosis” and 10 concepts of the key word “outcome,” respectively, (**Supplementary Table S1**)  Click here for additional data file
Genes (78): CCN1, CCN2, CLU, CNBP, CNR1, COL11A2, COL18A1, COMMD7, COPS5, CORO1A, CORO7, CP, CPQ, CPT2, CR1, CRAT, CREB1, CREBBP, CREM, CRH, CRP, CRYZ, CSF3, CSNK1A1L, CSRP1, CTAG1B, CTLA4, CTNNA1, CTNNB1, CTSB, CTSD, CTTN, CUL4A, CUX1, CXCL10, CXCL12, CXCL6, CXCL8, CXCR1, CXCR4, CXXC1, CYBB, CYCS, CYLD, CYP19A1, CYP1A1, CYP1A2, CYP1B1, CYP27B1, CYP2A6, CYP2B6, CYP2C9, CYP2D6, CYP2E1, CYP3A4, CYP3A5, CYP3A7, CYP4F3, CYP7A1, DAND5, DDIT3, DDX19A, DDX20, DDX3X, DDX43, DDX46, DECR1, DEPDC5, DERL2, DES, DGUOK, DHFR, DHX16, DIABLO, DKK1, DLC1, DLEC1, RIGI

Column: Data_Sheet_1.docx-1-Supplementary_Table_S2_1173_candidate_genes_that_may_be_related_to_the_prognosis_of_HCC_retrieved_in_Coremine_with_P_0_05_as_the_bound_4
Caption: of the key word “prognosis” and 10 concepts of the key word “outcome,” respectively, (**Supplementary Table S1**)  Click here for additional data file
Genes (79): DLK1, DNAH8, DNAJB1, DNASE1, DNMT1, DNMT3A, DNMT3B, DPP4, DPYD, DR1, DUSP1, DUSP21, DYNLL1, E2F1, E2F2, E2F3, EBAG9, EBPL, ECHS1, EDN1, EEF1A2, EFNA1, EGF, EGFL7, EGFR, EGR1, EHHADH, EIF2AK2, EIF2S1, EIF4E, EIF4EBP1, EIF5A, EIF5A2, ELAVL1, ELK1, ELN, ENG, ENO1, ENO2, ENPP2, EP300, EPCAM, EPHA2, EPHB4, EPHX1, EPO, EPX, ERBB2, ERCC1, ERCC2, ERN1, ESM1, ESR1, ESRRB, ETHE1, ETS1, ETS2, ETV6, EZH2, EZR, F2, F7, F8, FABP1, FADD, FAH, FAS, FASLG, FASN, FBN1, FBXW7, FDFT1, FGF19, FGF2, FGF21, FGFR1, FGFR2, FGFR4, FHIT

Column: Data_Sheet_1.docx-1-Supplementary_Table_S2_1173_candidate_genes_that_may_be_related_to_the_prognosis_of_HCC_retrieved_in_Coremine_with_P_0_05_as_the_bound_5
Caption: of the key word “prognosis” and 10 concepts of the key word “outcome,” respectively, (**Supplementary Table S1**)  Click here for additional data file
Genes (79): FLT1, FLT3, FLT4, FN1, FOS, FOSB, FOXA1, FOXA2, FOXF1, FOXM1, FOXO1, FOXO3, FOXP3, FPR1, FRZB, FSHR, FST, FTH1, FUNDC2, FURIN, FUT4, FUT8, FZD1, FZD7, FZR1, G6PC1, G6PD, GAA, GABPA, GABRP, GADD45A, GADD45B, GADD45G, GALNT14, GALNT5, GAPDH, GAST, GBE1, GCG, GCK, GCLC, GCLM, GCNT2, GEMIN4, GFAP, GGH, GGTLC1, GH1, GHR, GHRH, GJA1, GJA8, GJB1, GLB1, GLI1, GLI2, GLP1R, GLS, GLUL, GLYAT, GMPS, GNMT, GOLM1, GOT2, GPC1, GPC3, GPNMB, GPX1, GPX4, GRAP2, GRB2, GRIN1, GRN, GRP, GSK3B, GSN, GSR, GSTA2, GSTM1

Column: Data_Sheet_1.docx-1-Supplementary_Table_S2_1173_candidate_genes_that_may_be_related_to_the_prognosis_of_HCC_retrieved_in_Coremine_with_P_0_05_as_the_bound_6
Caption: of the key word “prognosis” and 10 concepts of the key word “outcome,” respectively, (**Supplementary Table S1**)  Click here for additional data file
Genes (78): GSTM2, GSTP1, GTF3A, GUSB, GZMB, H2AC18, H2AC20, H2AX, HAMP, HDAC1, HDAC2, HDAC3, HDAC9, HDGF, HES1, HFE, HFM1, HGF, HIF1A, HK1, HK2, HMGA1, HMGA2, HMGB1, HMGCR, HMOX1, HNF1A, HNF1B, HNF4A, HNRNPC, HNRNPDL, HP, HPDL, HPGDS, HPRT1, HPSE, HPX, HRAS, HS6ST1, HSD17B6, HSF1, HSP90AA1, HSP90B1, HSPA1A, HSPA4, HSPA5, HSPA8, HSPA9, HSPB1, HSPB2, HSPB3, HSPD1, HSPG2, HTATIP2, HTT, ICAM1, ID1, IDE, IFNA1, IFNA2, IFNAR2, IFNB1, IFNG, IFNL3, IGF1, IGF1R, IGF2, IGF2BP1, IGF2BP2, IGF2BP3, IGF2R, IGFBP1, IGFBP3, IKBKG, IL10, IL11, IL13, IL17D

Column: Data_Sheet_1.docx-1-Supplementary_Table_S2_1173_candidate_genes_that_may_be_related_to_the_prognosis_of_HCC_retrieved_in_Coremine_with_P_0_05_as_the_bound_7
Caption: of the key word “prognosis” and 10 concepts of the key word “outcome,” respectively, (**Supplementary Table S1**)  Click here for additional data file
Genes (79): IL1A, IL1B, IL2, IL22, IL24, IL27, IL2RA, IL2RG, IL3, IL4, IL6, IL6R, IL6ST, IMP3, INHBE, INS, INSM1, INSR, IQGAP1, IQGAP2, IRF1, IRF3, IRF9, IRS1, IRS2, ISG20, ITGA5, ITGA6, ITGAL, ITGAM, ITGAV, ITGB1, ITGB2, ITGB4, ITIH4, ITPA, JAG1, JAK1, JAK2, JUN, JUND, KDR, KEAP1, KHDRBS1, KIF1B, KIT, KLF4, KLF6, KLHL1, KLK15, KLK3, KLK4, KLRK1, KNG1, KPNA2, KRAS, KRT18, KRT19, KRT20, KRT7, KRT8, LAMA2, LAMA4, LAMC1, LAMTOR5, LAPTM4A, LAPTM4B, LARP6, LATS1, LDHA, LDLR, LEF1, LEP, LEPR, LGALS1, LGALS3, LGALS9, LGR5, LIF

Column: Data_Sheet_1.docx-1-Supplementary_Table_S2_1173_candidate_genes_that_may_be_related_to_the_prognosis_of_HCC_retrieved_in_Coremine_with_P_0_05_as_the_bound_8
Caption: of the key word “prognosis” and 10 concepts of the key word “outcome,” respectively, (**Supplementary Table S1**)  Click here for additional data file
Genes (76): LIFR, LILRB1, LIN28A, LIN28B, LIPC, LMLN, LMNA, LMNB1, LMOD1, LPAR1, LPAR2, LPL, LRPPRC, MACC1, MAD2L1, MAGEA1, MAGEA3, MAGEA4, MAGEB3, MAGI1, MAP1LC3A, MAP1LC3B, MAP2K1, MAP2K4, MAP2K7, MAP3K1, MAP3K5, MAP3K7, MAPK1, MAPK14, MAPK3, MAPK8, MAPK9, MAPT, MARK2, MARVELD1, MAT1A, MAT2A, MB, MBD2, MBP, MBTPS1, MCL1, MCM3, MCM7, MDK, MDM2, MDM4, MEF2D, MEN1, MET, MFN2, MGAM, MGAT5, MGMT, MIA3, MIB1, MKI67, MLANA, MLH1, MME, MMP1, MMP13, MMP14, MMP2, MMP7, MMP9, MPO, MPV17, MRI1, MRPS11, MS4A1, MSH3, MSI2, MST1, MT1G

Column: Data_Sheet_1.docx-1-Supplementary_Table_S2_1173_candidate_genes_that_may_be_related_to_the_prognosis_of_HCC_retrieved_in_Coremine_with_P_0_05_as_the_bound_9
Caption: of the key word “prognosis” and 10 concepts of the key word “outcome,” respectively, (**Supplementary Table S1**)  Click here for additional data file
Genes (79): MTA1, MTDH, MTOR, MTSS1, MTTP, MUC1, MUC16, MUC2, MUL1, MVP, MX1, MXI1, MYCN, MYD88, MYOG, NAA50, NANOG, NAT2, NBR1, NCAM1, NCOA1, NDRG1, NDUFAF1, NDUFAF2, NEDD9, NEK2, NELFCD, NELFE, NET1, NF1, NFE2, NFE2L2, NFKB1, NFKB2, NFKBIA, NME1, NME2, NOP53, NOS1, NOS2, NOS3, NOTCH1, NOTCH2, NOTCH3, NOTCH4, NOX4, NPC2, NPM1, NPY, NPY4R, NQO1, NR0B1, NR0B2, NR1H4, NR1I2, NR1I3, NR2C2, NR2F1, NR2F2, NR3C1, NR3C2, NR4A1, NR5A2, NRAS, NRSN2, NSG1, NT5C1B, NT5E, NTF3, NUCLEOLIN, NUP62, OAT, ODC1, OGG1, ONECUT1, OSM, OTC, P2RY12, PAH

Column: Data_Sheet_1.docx-1-Supplementary_Table_S2_1173_candidate_genes_that_may_be_related_to_the_prognosis_of_HCC_retrieved_in_Coremine_with_P_0_05_as_the_bound_10
Caption: of the key word “prognosis” and 10 concepts of the key word “outcome,” respectively, (**Supplementary Table S1**)  Click here for additional data file
Genes (79): PAK1, PAK3, PARP1, PAX5, PCK1, PCK2, PCLAF, PCNA, PCSK9, PDCD1, PDCD4, PDE5A, PDGFC, PDGFRA, PDGFRB, PDIA3, PDIK1L, PDK1, PDK4, PDLIM5, PDPK1, PDYN, PDZD2, PEG10, PEMT, PENK, PER1, PFDN5, PGAP3, PGF, PGK1, PHB1, PIK3CA, PIM2, PIN1, PIWIL2, PKLR, PKM, PLA2G1B, PLA2G4A, PLAT, PLAU, PLAUR, PLB1, PLEC, PLG, PLIN2, PLK1, PLPP5, PLTP, PLXNB2, PMAIP1, PML, PNLIPRP3, PNP, PNPLA2, PNPLA3, POLB, POLD1, POLDIP3, POMC, POU2F1, POU5F1, PPA1, PPARA, PPARD, PPARG, PPARGC1A, PPAT, PPIA, PPL, PPM1B, PPOX, PPP1R13L, PPP1R1A, PRDM2, PRDX3, PRDX5, PRF1

Column: Data_Sheet_1.docx-1-Supplementary_Table_S2_1173_candidate_genes_that_may_be_related_to_the_prognosis_of_HCC_retrieved_in_Coremine_with_P_0_05_as_the_bound_11
Caption: of the key word “prognosis” and 10 concepts of the key word “outcome,” respectively, (**Supplementary Table S1**)  Click here for additional data file
Genes (78): PRKAA1, PRKAA2, PRKAB1, PRKCA, PRKCSH, PRKDC, PRKN, PRL, PRNP, PROC, PROM1, PROX1, PRTN3, PSG1, PSMC4, PTBP1, PTDSS2, PTEN, PTGS2, PTH, PTHLH, PTK2, PTP4A3, PTPA, PTPN1, PTPN11, PTPN6, PTPRC, PXN, QRSL1, QSOX1, RAB5A, RAC1, RACK1, RAD51, RAET1E, RAF1, RALBP1, RARA, RARB, RASA1, RASSF1, RB1, RBL2, RBM39, RBMS3, RBP4, RECK, REG3A, RELA, REN, RET, RGN, RHAG, RHOA, RHOC, RIMS2, RIPK1, RITA1, RNASE1, ROCK1, ROCK2, RPL17, RPS6, RPS6KA3, RPS6KB1, RSF1, RSRP1, RTL10, RUNX2, RUNX3, RXRA, S100A4, S100A9, SAA1, SAA2, SALL4, SARNP

Column: Data_Sheet_1.docx-1-Supplementary_Table_S2_1173_candidate_genes_that_may_be_related_to_the_prognosis_of_HCC_retrieved_in_Coremine_with_P_0_05_as_the_bound_12
Caption: of the key word “prognosis” and 10 concepts of the key word “outcome,” respectively, (**Supplementary Table S1**)  Click here for additional data file
Genes (79): SATB1, SCARB1, SCARB2, SCD, SCO2, SCT, SDC1, SDC2, SDHC, SELENOP, SELL, SELP, SERPINA1, SERPINA3, SERPINA7, SERPINB2, SERPINB3, SERPINB5, SERPINC1, SERPINE1, SERPINF1, SERPING1, SETD1A, SETD2, SFRP1, SHBG, SHH, SIRT1, SIRT3, SKP2, SLC10A1, SLC12A9, SLC1A5, SLC22A1, SLC25A13, SLC2A1, SLC2A2, SLC2A3, SLC33A1, SLC38A1, SLC38A2, SLC3A2, SLC43A2, SLC45A2, SLC5A5, SLC6A4, SLC6A8, SLC7A1, SLC9A6, SLCO1B1, SLCO1B3, SLU7, SMAD2, SMAD3, SMAD4, SMAD7, SMARCB1, SMS, SMYD3, SNAI1, SNCA, SND1, SNRPE, SOAT1, SOCS1, SOCS3, SOD2, SOX2, SOX4, SP1, SPHK1, SPP1, SPPL2A, SQSTM1, SRC, SRD5A2, SREBF1, SREBF2, SRF

Column: Data_Sheet_1.docx-1-Supplementary_Table_S2_1173_candidate_genes_that_may_be_related_to_the_prognosis_of_HCC_retrieved_in_Coremine_with_P_0_05_as_the_bound_13
Caption: of the key word “prognosis” and 10 concepts of the key word “outcome,” respectively, (**Supplementary Table S1**)  Click here for additional data file
Genes (78): SST, SSTR2, STARD13, STAT1, STAT2, STAT3, STAT4, STAT5A, STAT5B, STK11, STK4, SUB1, SUGP1, SULF1, SULF2, SULT1A1, SULT1C4, SULT1E1, SULT2A1, SUMF2, SYCE1L, SYP, SYT1, TAC1, TANK, TAP1, TAS2R13, TAT, TBC1D9, TCEAL1, TCF21, TCF3, TCF4, TCF7L2, TCHP, TERT, TF, TFAM, TFAP2A, TFE3, TFR2, TFRC, TG, TGFA, TGFB1, TGFBR1, TGFBR2, TH, THBS1, THPO, THY1, TIA1, TICAM1, TIMP1, TIMP2, TIMP3, TIPARP, TJP1, TKT, TLR2, TLR3, TLR4, TM4SF5, TM6SF2, TMEM260, TNF, TNFRSF10A, TNFRSF10B, TNFRSF10C, TNFRSF1A, TNFRSF6B, TNFRSF8, TNFSF10, TNFSF11, TNRC6B, TNS1, TOGARAM1, TP53

Column: Data_Sheet_1.docx-1-Supplementary_Table_S2_1173_candidate_genes_that_may_be_related_to_the_prognosis_of_HCC_retrieved_in_Coremine_with_P_0_05_as_the_bound_14
Caption: of the key word “prognosis” and 10 concepts of the key word “outcome,” respectively, (**Supplementary Table S1**)  Click here for additional data file
Genes (69): TNFRSF10A, TNFRSF10B, TNFRSF10C, TOGARAM1, TRADD, TRAF2, TRH, TRIB3, TRIM26, TRPV1, TSC1, TSPAN1, TSPO, TTC23, TTF1, TTR, TUSC1, TWIST1, TXK, TXN, TXNRD1, TYK2, TYMP, TYMS, TYR, UBASH3B, UBD, UBE2B, UBQLN3, UCK2, UGT1A1, UGT1A6, URGCP, USF1, USP22, VEGFA, VEGFC, VIM, VIP, VLDLR, VPS37A, VTN, WNK1, WNT1, WNT3, WNT3A, WT1, WWOX, WWTR1, XAF1, XBP1, XPO4, XRCC1, XRCC5, XRCC6, YAP1, YBX1, YY1, YY1AP1, ZBTB7A, ZEB1, ZEB2, ZGLP1, ZHX2, ZMYM2, ZNF135, ZNF331, ZNF77, ZSCAN1

Column: fonc-10-00847.nxml--Genes
Caption: The top 15 combinations of the above 2,758 and **3**  The associations of single genes contained in the multi-gene combinations with disease-free survival (DFS) and overall survival (OS) of HCC patients in a TCGA cohort, analyzed by Kaplan-Meier methodANXA7ATG7CA9CCNA2CHD1LEZH2F2GMPSGOT2HPXHDAC2KPNA2LAPTM4BMAPTMPV17NTF3PPATSLC2A1SLC38A1SPP1TRPV1
Genes (36): ABCC1, ALDOB, APOB, ATG7, AURKB, BAK1, CA9, CCNA2, CCNF, CHD1L, CPAP, CPT2, CYP3A4, E2F1, EZH2, G6PC1, G6PD, GMPS, GNMT, HDAC2, KLRK1, KPNA2, LAPTM4B, NEK2, PCLAF, PER1, PKM, POU2F1, PTPN6, RUNX3, SLCO1B1, SPP1, STAT5A, TCF21, TUSC1, TYMS

Column: fonc-10-00847.nxml--DFS_Median_of_single_genes_of_the_combinations_with_HCC_prognosis
Genes (23): APOB, C5, CD4, CETP, COL18A1, CPT2, DAND5, DNASE1, F7, FLT3, GNMT, ITGB2, KNG1, LMOD1, PER1, PPAT, PPIA, PRF1, SELP, SLCO1B1, SPPL2A, TRPV1, TUSC1

Column: fonc-10-00847.nxml--Unnamed_9
Genes (21): ANXA7, ATG7, CA9, CCNA2, CHD1L, EZH2, F2, GMPS, GOT2, HDAC2, HPX, KPNA2, LAPTM4B, MAPT, MPV17, NTF3, PPAT, SLC2A1, SLC38A1, SPP1, TRPV1
